Paper: PMC8010316
Source: Rummagene, which extracts columns of genes from supplementary tables. Genes are given as human symbols even where the study used another organism, and not in the table's order.

Column: Table_1.DOCX-0-Gene_primers
Caption: for the samples KMT2E, PPA2, IQGAP2, NPLOC4, SSH1, and TRAFD1 genes are listed in **Supplementary Table 1**  Click here for additional data file
Genes (5): IQGAP2, KMT2E, NPLOC4, PPA2, TRAFD1
